Paper: PMC8791204
Gene lists read by software from the paper's tables and supplementary files (Rummagene). Names were converted to human gene symbols, whatever the organism studied; row order is not kept.

Column: aging-14-203810-s003.xlsx-Coexpression_analysis-Supplementary_Table_2_Expression_associations_of_the_telomere_length_TL_related_genes_with_lipid_metabolism_related_genes
Caption: genes related to lipid metabolism were highly co-expressed with those related to TL maintenance (**Supplementary Table 2**)
Genes (15): AKT1, FOXO4, POT1, PPARA, SIRT1, SIRT2, SIRT4, SIRT6, TERF1, TERF2, TERF2IP, TERT, TINF2, TPP1, YWHAG

Column: aging-14-203810-s003.xlsx-Coexpression_analysis-Unnamed_1
Caption: genes related to lipid metabolism were highly co-expressed with those related to TL maintenance (**Supplementary Table 2**)
Genes (340): ACAA1, ACAA2, ACACA, ACACB, ACADL, ACADS, ACADSB, ACADVL, ACAT1, ACAT2, ACER1, ACER2, ACER3, ACHE, ACOT1, ACOT2, ACOT7, ACOT8, ACOX1, ACOX2, ACSBG1, ACSBG2, ACSF3, ACSL1, ACSL3, ACSL6, ADH1A, ADH1B, ADH1C, ADH4, ADH5, ADH6, ADH7, ADPRM, AGK, AGPAT1, AGPAT2, AGPAT3, AGPAT4, AGPS, AKR1A1, AKR1B1, AKR1B10, AKR1C1, AKR1C2, AKR1C3, AKR1C4, AKR1D1, ALDH1B1, ALDH2, ALDH3A2, ALDH7A1, ALDH9A1, ALOX12, ALOX12B, ALOX15B, ALOX5, AMACR, ARSA, ASAH1, ASAH2, B4GALT6, BAAT, BDH1, BDH2, CBR1, CBR3, CDS1, CDS2, CEL, CERS1, CERS3, CERS4, CERS5, CERS6, CH25H, CHAT, CHKA, CHKB, COMT, CPT1A, CPT1B, CPT1C, CPT2, CRLS1, CYP11A1, CYP11B1, CYP11B2, CYP17A1, CYP19A1, CYP1A1, CYP1A2, CYP1B1, CYP21A2, CYP24A1, CYP27A1, CYP27B1, CYP2B6, CYP2C19, CYP2C8, CYP2C9, CYP2E1, CYP2J2, CYP2R1, CYP39A1, CYP3A4, CYP3A5, CYP3A7, CYP3A7-CYP3A51P, CYP46A1, CYP4F8, CYP51A1, CYP7A1, CYP7B1, CYP8B1, DEGS1, DEGS2, DGAT1, DGAT2, DGKA, DGKB, DGKD, DGKE, DGKH, DGKI, DGKK, DGKQ, DGKZ, DHCR24, DHCR7, DHRS11, ECHS1, ECI1, ECI2, EHHADH, ELOVL2, ELOVL3, ELOVL5, ELOVL6, ELOVL7, ENPP2, ENPP6, ENPP7, EPHX2, ETNK2, ETNPPL, FAR1, FAR2, FASN, FDFT1, GAL3ST1, GBA1, GBA2, GCDH, GDPD1, GDPD3, GGT1, GGT5, GK, GK2, GLA, GLB1, GLYCTK, GNPAT, GPAM, GPAT2, GPAT3, GPAT4, GPD1, GPD2, GPX1, GPX2, GPX3, GPX5, GPX6, GPX7, GPX8, HACD1, HACD2, HACD4, HADHA, HADHB, HMGCL, HMGCLL1, HMGCS2, HPGDS, HSD11B1, HSD11B1L, HSD11B2, HSD17B1, HSD17B12, HSD17B2, HSD17B3, HSD17B4, HSD17B6, HSD17B8, HSD3B1, HSD3B2, HSD3B7, HTD2, LBR, LCAT, LCLAT1, LIPA, LIPC, LIPF, LIPG, LPCAT1, LPCAT2, LPCAT3, LPCAT4, LPGAT1, LPIN2, LPIN3, LPL, LTA4H, LTC4S, LYPLA1, LYPLA2, MBOAT1, MBOAT2, MBOAT7, MCAT, MECR, MGLL, MOGAT1, MOGAT2, MOGAT3, MSMO1, NDUFAB1, NEU1, NEU2, NEU3, NSDHL, OLAH, OXCT2, PAFAH1B2, PAFAH1B3, PCYT1A, PCYT2, PEMT, PGS1, PHOSPHO1, PISD, PLA1A, PLA2G12A, PLA2G12B, PLA2G15, PLA2G1B, PLA2G2A, PLA2G2C, PLA2G2D, PLA2G2E, PLA2G2F, PLA2G3, PLA2G4A, PLA2G4B, PLA2G4C, PLA2G4D, PLA2G4E, PLA2G4F, PLA2G5, PLA2G6, PLA2G7, PLAAT3, PLB1, PLD1, PLD2, PLD3, PLD4, PLPP1, PLPP2, PLPP3, PLPP4, PNLIP, PNLIPRP1, PNLIPRP2, PNLIPRP3, PNPLA2, PNPLA3, PNPLA7, PPT1, PPT2, PSAPL1, PTDSS2, PTGDS, PTGES, PTGES2, PTGES3, PTGIS, PTGS1, PTGS2, SCD5, SCP2, SELENOI, SGMS1, SGMS2, SGPL1, SLC27A5, SMPD1, SMPD2, SMPD3, SOAT1, SOAT2, SPHK1, SPHK2, SPTLC1, SPTLC2, SRD5A1, SRD5A2, SRD5A3, SULT1E1, SULT2B1, TBXAS1, TECR, THEM4, THEM5, TKFC, TM7SF2, TMEM86B, UGCG, UGT1A1, UGT1A10, UGT1A3, UGT1A4, UGT1A5, UGT1A6, UGT1A7, UGT1A8, UGT1A9, UGT2A1, UGT2A2, UGT2B10, UGT2B11, UGT2B15, UGT2B17, UGT2B28, UGT2B4, UGT2B7, UGT8
